Paper: PMC8807521
Gene lists read by software from the paper's tables and supplementary files (Rummagene). Names were converted to human gene symbols, whatever the organism studied; row order is not kept.

Column: Table4.xlsx-Table_S4-Table_S4
Caption: Click here for additional data file
Genes (60): TAF15, OBI1, NOP58, HNRNPK, CSTF2T, KHSRP, TRA2A, CNBP, FMR1, ILF3, KHDRBS1, NUMA1, SRSF1, DKC1, TIA1, SRSF7, RBFOX2, HNRNPM, BCCIP, SF3B4, PCBP2, SAFB2, FAM120A, RBM10, SLTM, FBL, DDX3X, HNRNPA1, U2AF1, CELF2, PTBP1, ADAR, HNRNPA2B1, FUS, SF3A3, BUD13, IGF2BP3, MSI1, LIN28A, CBX7, MBNL1, IGF2BP2, GTF2F1, EIF4A3, ZNF184, CPSF6, YTHDF1, PRPF8, VIM, DDX54, TARDBP, FTO, U2AF2, HNRNPU, RANGAP1, AIFM1, UPF1, HNRNPC, ELAVL1, DGCR8
